Paper: PMC9817214
Source: Rummagene, which extracts columns of genes from supplementary tables. Genes are given as human symbols even where the study used another organism, and not in the table's order.

Column: v1.xml-Table_1-Gene
Genes (13): MCOLN1, IDS, CTSA, GLA, IDUA, GLB1, FUCA1, ARSB, GBA1, SLC17A5, CTNS, GUSB, AGA
